Paper: PMC8082896
Source: Rummagene, which extracts columns of genes from supplementary tables. Genes are given as human symbols even where the study used another organism, and not in the table's order.

Column: 12885_2021_Article_8218.nxml--Target_gene; 12885_2021_Article_8218.nxml--Targets; 12885_2021_Article_8218.nxml--Gen_ID
Caption: NAT (Fig. 3b). Then the differential expression of which and their binding sites to has-miR-127**5**  Experimentally validated target genes of miR-1275 in BCENSG00000161202ENSG00000175470ENSG00000187720ENSG00000118260ENSG00000011347ENSG00000072062
Genes (6): PRKACA, SYT7, DVL3, CREB1, THSD4, PPP2R2D
